Paper: PMC11437114 (part 2 of 2)
Source: Rummagene, which extracts columns of genes from supplementary tables. Genes are given as human symbols even where the study used another organism, and not in the table's order.

Column: 41598_2024_72970_MOESM6_ESM.xlsx-Sheet_1-Unnamed_12
Genes (1703): A1BG, A4GALT, AARS1, ABHD10, ABLIM3, ABO, ACAA1, ACADM, ACADVL, ACAN, ACAP2, ACAT1, ACAT2, ACBD6, ACE, ACOT13, ACP1, ACP3, ACP5, ACP6, ACTN1, ACVRL1, ACY1, ACYP2, ADA2, ADAM15, ADAM22, ADAM23, ADAMTS13, ADAMTS5, ADAMTSL1, ADAMTSL2, ADGRE2, ADGRF5, ADGRG1, ADH1A, ADH1B, ADH1C, ADH4, ADH5, ADH6, ADH7, ADIPOQ, ADK, ADM, ADPRS, ADSS1, AFM, AFP, AGER, AGFG1, AGRN, AGRP, AGT, AHCYL1, AHSG, AIDA, AIF1, AIF1L, AK1, AK2, AKR1A1, AKR1B1, AKR1C3, AKR1C4, AKR1D1, AKR7A2, AKR7A3, AKT1, ALAD, ALCAM, ALDH3A1, ALDH6A1, ALDOB, ALDOC, ALKBH3, ALPG, ALPP, AMBP, AMIGO2, AMPD2, AMY1A, AMY2A, AMY2B, ANG, ANGPT1, ANGPT2, ANGPT4, ANGPTL1, ANGPTL3, ANGPTL4, ANPEP, ANTXR1, ANTXR2, ANXA1, ANXA11, ANXA2, ANXA4, ANXA5, ANXA7, AOC1, AP1G2, APCDD1, APCS, APEX1, APLP1, APLP2, APMAP, APOA4, APOA5, APOB, APOBEC3G, APOC1, APOC3, APOF, APOH, APOL1, APOL3, APOM, APP, APRT, ARF4, ARFGAP2, ARFIP1, ARHGAP1, ARHGAP25, ARHGAP45, ARHGDIB, ARHGEF25, ARL3, ARRB1, ARSB, ARSK, ART3, ART4, AS3MT, ASAH2, ASF1A, ASGR1, ASIP, ASL, ASPH, ASPN, ASRGL1, ATF6B, ATOX1, ATP1B2, ATRN, ATXN3, AZGP1, B3GAT3, B3GLCT, B3GNT2, B3GNT8, B4GALT1, B4GALT2, B4GALT6, B4GALT7, BCAM, BCAN, BCAT2, BCHE, BDH2, BDNF, BIN1, BLVRA, BLVRB, BMP1, BMP10, BMP7, BMP8B, BMPER, BOC, BOLA1, BOLA3, BPGM, BPHL, BPI, BPIFA2, BPIFB1, BPNT1, BPNT2, BRD2, BRSK2, BST1, BTC, BTD, BTN3A1, BTN3A3, BTNL8, BTNL9, C11orf68, C1QC, C1QL1, C1QL4, C1QTNF3, C1QTNF5, C1QTNF9, C1R, C1RL, C1S, C2, C22orf15, C3, C4BPA, C5, C6, C7, C8G, C9, CA1, CA10, CA11, CA12, CA13, CA3, CA6, CAB39, CACNA2D3, CACYBP, CADM1, CADM2, CALB2, CALCB, CALCOCO2, CAMK2D, CAPG, CAPN2, CAPN3, CAPZA1, CARS1, CASP3, CAT, CBL, CBLN1, CBLN4, CBR1, CBR3, CCDC126, CCDC134, CCDC50, CCDC80, CCL11, CCL14, CCL15, CCL16, CCL17, CCL18, CCL19, CCL21, CCL22, CCL23, CCL25, CCL28, CCL3, CCL3L1, CCL5, CCL7, CCL8, CCM2, CCN4, CCN5, CCNH, CCT5, CD109, CD14, CD177, CD200, CD200R1, CD209, CD244, CD248, CD274, CD300A, CD300C, CD33, CD36, CD4, CD46, CD48, CD55, CD58, CD59, CD5L, CD68, CD72, CD8A, CD93, CDCP1, CDH17, CDH2, CDH5, CDHR5, CDNF, CDON, CEACAM8, CEL, CELA2A, CEMIP2, CERT1, CES1, CETN3, CFB, CFD, CFH, CFHR1, CFHR2, CFHR4, CFHR5, CFI, CHAD, CHGA, CHGB, CHI3L1, CHI3L2, CHIT1, CHKB, CHL1, CHMP2A, CHMP2B, CHRDL2, CHST1, CHST11, CHST12, CHST15, CHST4, CHST9, CILP2, CKMT1A, CLEC11A, CLEC12A, CLEC1B, CLEC3B, CLEC4G, CLIC1, CLIC4, CLIC5, CLINT1, CLMP, CLN5, CLPS, CLSTN1, CLSTN2, CMBL, CMPK1, CNDP1, CNN1, CNP, CNPY3, CNRIP1, CNTFR, CNTN1, CNTN2, CNTN4, CNTN5, CNTNAP2, COCH, COL10A1, COL11A2, COL15A1, COL18A1, COL28A1, COL2A1, COL3A1, COL6A1, COL6A2, COL6A3, COL9A1, COLEC10, COLEC11, COLEC12, COLGALT1, COMP, CP, CPA4, CPB1, CPB2, CPLX1, CPLX2, CPM, CPN2, CPNE1, CPOX, CPQ, CPXM1, CPZ, CR1, CR2, CRABP2, CRADD, CRAT, CREB3L4, CREG1, CRELD1, CRHBP, CRIM1, CRIPTO, CRISP2, CRISPLD2, CRK, CRKL, CROT, CRP, CRTAC1, CRTAM, CRYBB1, CRYZ, CSF1R, CSF2RB, CSF3, CSK, CSRP1, CST1, CST2, CST3, CST4, CST5, CST6, CST7, CTRB1, CTRB2, CTSA, CTSB, CTSC, CTSF, CTSH, CTSO, CTSS, CTSV, CTSZ, CX3CL1, CXCL1, CXCL10, CXCL11, CXCL12, CXCL16, CXCL6, CXCL9, CYB5A, CYB5D2, CYB5R2, CYRIB, DAPK2, DAPP1, DARS1, DARS2, DBI, DCLK1, DCN, DCXR, DDAH1, DDC, DDOST, DDT, DDX19A, DDX19B, DDX6, DECR1, DECR2, DEF6, DEFB1, DKK1, DKK2, DKK3, DKKL1, DLD, DLK1, DLK2, DLL1, DLL4, DMKN, DNAJA4, DNAJB1, DNAJB11, DNAJB12, DNAJB4, DNAJB9, DNAJC10, DNAJC17, DNAJC30, DNER, DNPH1, DOK2, DPEP1, DPEP2, DPP4, DPP7, DPT, DPY30, DSC2, DSC3, DSCAM, DSCAML1, DSG2, DTD1, DTD2, DTYMK, DUSP16, DUSP28, DUT, DVL2, DYNLL2, EBI3, ECH1, ECHS1, ECI1, ECI2, ECM1, EDAR, EDDM3A, EDIL3, EFEMP1, EFHD1, EFNA3, EFNA4, EFNA5, EFNB2, EGF, EGFLAM, EGFR, EIF1AD, EIF2B1, EIF4A2, EIF4G2, EIF5A, ELANE, EMILIN3, ENDOU, ENG, ENGASE, ENO1, ENO2, ENO3, ENPEP, ENPP2, ENPP5, ENPP7, ENTPD1, ENTPD5, ENTPD6, EPB41, EPHA1, EPHA10, EPHA2, EPHA4, EPHA5, EPHB1, EPHB2, EPHB4, EPHB6, EPO, EQTN, ERAP1, ERAP2, ERBB3, ERLEC1, ERN1, ERO1A, ERO1B, ESAM, ESD, ESM1, EVL, F10, F11, F13B, F2, F5, F7, FABP1, FABP2, FABP4, FABP9, FAH, FAHD1, FAIM, FAM107A, FAM151A, FAM171B, FAM177A1, FAM20A, FAM20B, FAM234B, FAM3B, FAM3D, FAP, FAS, FASN, FBLN1, FBLN5, FBP1, FCER2, FCGR2A, FCGR2B, FCGR3A, FCGR3B, FCMR, FCN1, FCN2, FCN3, FCRL1, FCRL3, FCRL4, FCRL6, FCRLB, FER, FERMT3, FETUB, FGF2, FGF23, FGF6, FGF7, FGFBP1, FGFBP3, FGFR1, FGFR3, FGG, FGL1, FGL2, FH, FHIT, FIS1, FJX1, FKBP14, FKBP1B, FKBP2, FKBP4, FKBP7, FLII, FLRT2, FLRT3, FLT4, FMOD, FN1, FOLH1, FOLR2, FOLR3, FREM2, FRZB, FSTL1, FSTL3, FSTL4, FUT3, FUT5, FUT8, FYN, G3BP1, G3BP2, GAA, GABARAPL2, GAL3ST1, GALK1, GALNT13, GALNT16, GALNT3, GALP, GAS1, GAS6, GBP1, GBP2, GC, GCA, GCDH, GCKR, GCLM, GDF15, GDF7, GDI2, GFRA1, GFRA2, GFRAL, GGA1, GGA3, GGH, GHR, GKN2, GLCE, GLIPR1, GLIPR2, GLO1, GLRX, GLRX2, GLRX3, GLTPD2, GLUL, GM2A, GMDS, GMFG, GMPR, GMPR2, GMPS, GNGT2, GNLY, GNMT, GNPNAT1, GNPTG, GNRH2, GNS, GOLM1, GP1BA, GP5, GP6, GPC1, GPC5, GPC6, GPD1, GPNMB, GPT, GPX1, GPX7, GRAMD1C, GRB2, GREM1, GREM2, GRHPR, GRN, GSN, GSR, GSS, GSTA1, GSTM1, GSTM3, GSTM4, GSTO1, GSTP1, GSTT2B, GSTZ1, GUCA2B, GUK1, GUSB, GXYLT1, GZMA, GZMB, GZMK, GZMM, H6PD, HADH, HAGH, HAPLN1, HAPLN4, HARS1, HAVCR1, HAVCR2, HBEGF, HBZ, HDAC2, HDGF, HDGFL3, HDHD2, HEBP1, HEXB, HEXIM1, HEXIM2, HGD, HGF, HGFAC, HHIP, HIBCH, HINT1, HK2, HK3, HLA-DQA2, HMBS, HNRNPAB, HOMER2, HP, HPCAL1, HPGDS, HRG, HS3ST3A1, HS3ST3B1, HS6ST1, HS6ST3, HSD17B14, HSP90B1, HSPA13, HSPA1A, HSPB1, HSPB6, HSPG2, HSPH1, HTATIP2, HTN3, HTRA1, HYAL1, IBSP, ICAM1, ICAM4, ICAM5, ICOSLG, IDH1, IDI1, IDI2, IDUA, IFI16, IFNAR1, IFNGR1, IFNL3, IFNLR1, IGDCC4, IGF1R, IGF2R, IGFALS, IGFBP1, IGFBP2, IGFBP3, IGFBP6, IGFBP7, IGFBPL1, IGFLR1, IGLL1, IGLON5, IGSF3, IGSF8, IHH, IL10RB, IL11RA, IL12B, IL12RB1, IL12RB2, IL15RA, IL16, IL17B, IL17RA, IL17RD, IL18BP, IL18R1, IL18RAP, IL1R1, IL1R2, IL1RAP, IL1RN, IL20RA, IL22RA2, IL23R, IL27RA, IL2RA, IL2RB, IL33R, IL36R, IL5RA, IL6R, IL6ST, IL9, IMPA1, IMPDH1, INHBA, INHBB, INHBC, INPP5B, INSL4, INSL5, INSR, IRAG1, IRF2, IRF3, ISG15, ISLR2, ISOC1, ITGA2, ITGA5, ITIH1, ITIH2, ITIH3, ITIH4, ITIH5, ITLN1, ITPA, ITPKA, IVD, JAG1, JAM2, JAM3, JUND, KCNAB2, KDR, KIAA1549L, KIFBP, KIR2DL3, KIR2DL4, KIRREL2, KL, KLB, KLC1, KLK10, KLK11, KLK13, KLK14, KLK15, KLK3, KLK7, KLK8, KLKB1, KLRB1, KLRC4, KNG1, KPNA6, KREMEN1, KRT1, KRT5, KYAT3, KYNU, LAG3, LAMC2, LANCL1, LANCL2, LAP3, LAYN, LBP, LCN1, LCP1, LCT, LDHA, LDLRAP1, LEAP2, LECT2, LEFTY2, LEPR, LGALS2, LGALS3, LGALS3BP, LGALS4, LGALS7, LGALS9, LGALSL, LGMN, LGR4, LGR5, LIFR, LILRA2, LILRA4, LILRA5, LILRA6, LILRB1, LILRB2, LILRB3, LILRB5, LIN7B, LINGO1, LINGO3, LIPN, LMAN2, LMAN2L, LMNB1, LOXL2, LOXL3, LPO, LRIG1, LRIG3, LRP10, LRP11, LRP4, LRP8, LRPAP1, LRRC15, LRRC32, LRRC4C, LRRTM1, LRRTM2, LRTM1, LSAMP, LTA4H, LTBP4, LUM, LY75, LY86, LY9, LYN, LYPD3, LYPLAL1, LYVE1, MAN1A2, MAN1C1, MAN2B2, MANBA, MANEA, MANF, MANSC1, MANSC4, MAP1LC3A, MAP1LC3B, MAP2K1, MAPK12, MAPK13, MAPK14, MAPK3, MAPK9, MAPKAPK2, MAPRE1, MAPRE2, MASP1, MATN2, MATN3, MATN4, MAX, MBL2, MCEE, MCL1, MDGA1, MDGA2, MDH1, MDH2, MDK, MED1, MESD, MET, METAP1, MFAP2, MFAP4, MFGE8, MGAT2, MGAT4B, MGAT4C, MGP, MIA, MICA, MICB, MIF, MLN, MMAB, MMP1, MMP10, MMP12, MMP13, MMP16, MMP19, MMP2, MMP7, MMP8, MMP9, MOB1B, MPO, MRC1, MRC2, MSMB, MSMP, MSR1, MST1, MTAP, MTHFD1, MTHFS, MTHFSD, MTIF3, MTRF1L, MUC16, MX1, MXRA7, MXRA8, MYBPC1, MYO6, MYOC, MYOM2, MYORG, NAAA, NADK, NAE1, NAGK, NAGLU, NAGPA, NANS, NAP1L4, NAPA, NAPG, NAXE, NBL1, NCAM1, NCAM2, NCAN, NCF1, NCK2, NCR1, NCR3, NDNF, NDST1, NECTIN2, NEGR1, NEK7, NELL1, NEO1, NETO1, NFASC, NFU1, NID1, NID2, NIT2, NLGN1, NLGN2, NMB, NME2, NME4, NMI, NMRAL1, NMT2, NNMT, NOG, NOTCH1, NOTCH3, NOTUM, NPDC1, NPL, NPNT, NPPB, NPTX1, NPTX2, NPTXR, NPW, NQO1, NQO2, NRCAM, NRG4, NRP1, NRP2, NSFL1C, NT5C, NT5C2, NT5C3A, NT5C3B, NT5E, NT5M, NTF3, NTF4, NTM, NTN1, NTN4, NTNG1, NTRK2, NTRK3, NUCB1, NUDCD3, NUDT1, NUDT12, NUDT2, NUDT5, NUDT9, OAF, OAS1, OBP2B, OGN, OLA1, OLFM1, OLFM2, OLFML3, OMD, OMG, OPRPN, OSMR, OVCA2, OXT, P4HB, PAFAH1B2, PAFAH1B3, PAK4, PAM, PAPPA, PARK7, PATE4, PCBD1, PCDH10, PCDH9, PCK1, PCNP, PCOLCE, PCOLCE2, PCSK1, PCSK2, PCSK7, PCSK9, PCYOX1, PDAP1, PDCD1LG2, PDCD5, PDCD6, PDCD6IP, PDE5A, PDGFA, PDGFD, PDGFRA, PDGFRB, PDGFRL, PDHX, PDIA3, PDIA5, PDLIM1, PDLIM4, PDXK, PEAR1, PEBP1, PENK, PEX14, PF4, PF4V1, PFDN2, PFKM, PGAM2, PGD, PGLS, PGLYRP1, PGLYRP2, PGLYRP3, PGM1, PGP, PHPT1, PI3, PIANP, PIGR, PILRA, PIN1, PIP, PIP4K2A, PKDCC, PKM, PKP2, PLA2G12B, PLA2G2A, PLA2G7, PLA2R1, PLAAT2, PLAT, PLAU, PLAUR, PLCG1, PLCG2, PLD3, PLEK, PLEKHA1, PLEKHA7, PLG, PLOD2, PLOD3, PLTP, PLXNA1, PLXNA4, PLXNB2, PLXNC1, PLXND1, PMEL, PMM2, PNKP, PNLIPRP1, PNLIPRP2, PNP, POFUT1, POFUT3, POGLUT1, POGLUT3, POMGNT2, POR, POSTN, PPA1, PPBP, PPCS, PPFIA1, PPIA, PPIC, PPID, PPIE, PPIF, PPIH, PPIL1, PPM1A, PPME1, PPP1R1A, PPP2R5A, PPT1, PRCP, PRDX1, PRDX3, PRDX6, PREP, PRG2, PRG3, PRKCA, PRKCB, PRKCSH, PROC, PROK2, PROS1, PRPSAP1, PRPSAP2, PRSS1, PRSS2, PRSS22, PRSS27, PRSS3, PRSS57, PRSS8, PRTN3, PRXL2A, PSAP, PSAPL1, PSAT1, PSG3, PSG4, PSG5, PSG7, PSG9, PSMB1, PSMB4, PSMD9, PSME1, PSME2, PSTPIP1, PTGDS, PTGFRN, PTGR1, PTGR3, PTK7, PTN, PTPN7, PTPRJ, PTPRS, PTPRU, PXDN, PYGL, PYY, QDPR, QPCT, QPCTL, QSOX2, RAB1A, RAB21, RAB3D, RAB5A, RAB6B, RAC1, RAD23B, RANBP1, RARRES1, RARRES2, RBM17, RBP1, RBP4, RBP7, RCAN1, RDX, RECQL, REG1A, REG1B, REG3A, REG3G, REG4, RELT, REN, RET, RETN, REXO2, RFK, RGMA, RGMB, RGS10, RHOC, RIDA, RIGI, RIPK2, RMDN1, RNASE1, RNASE2, RNASE3, RNASE4, RNASE6, RNASET2, RND3, RNPEP, ROBO1, ROR1, ROR2, RPE, RPIA, RPN1, RRBP1, RRM1, RRM2B, RSPO1, RSPO2, RSPO3, RSPO4, RTN4IP1, RTN4R, RTP4, S100A12, S100A14, S100A16, S100A2, S100A4, S100A6, S100A7, S100A9, SAA1, SAA2, SAA4, SAR1A, SARS2, SAT2, SBDS, SCARA5, SCARF1, SCARF2, SCG3, SCGB3A1, SCIN, SCO2, SCT, SCUBE1, SCUBE3, SDSL, SECTM1, SELE, SELENOM, SELENOW, SELL, SELP, SELPLG, SEMA3C, SEMA3E, SEMA3G, SEMA4A, SEMA4D, SEMA4F, SEMA5A, SEMA6A, SEMA6B, SEMA7A, SEPHS1, SERPINA1, SERPINA10, SERPINA11, SERPINA12, SERPINA3, SERPINA4, SERPINA5, SERPINA9, SERPINB1, SERPINB13, SERPINB5, SERPINB8, SERPINC1, SERPIND1, SERPINE1, SERPINE2, SERPINF1, SERPINF2, SERPING1, SERPINH1, SEZ6L, SFRP1, SFRP4, SFTPB, SFTPD, SH3BGRL2, SH3BGRL3, SH3BP2, SH3GLB2, SHANK3, SHBG, SHC1, SHH, SHMT1, SHMT2, SIAE, SIGLEC12, SIGLEC14, SIGLEC15, SIGLEC5, SIGLEC6, SIGLEC7, SIGLEC9, SIRPA, SIRPB1, SIRPG, SLAMF6, SLAMF7, SLIT2, SLITRK1, SLITRK3, SLITRK5, SLITRK6, SLPI, SMAD1, SMAD2, SMAP1, SMOC1, SMOC2, SMPD1, SMPDL3A, SMTN, SNCA, SNTB1, SNUPN, SNX1, SNX8, SOD3, SORCS1, SORD, SOSTDC1, SPARC, SPARCL1, SPATA20, SPHK1, SPINK1, SPINK2, SPINK4, SPINK5, SPINK6, SPINK7, SPINT1, SPINT2, SPINT3, SPOCK2, SPOCK3, SPON1, SPON2, SPP1, SRA1, SRC, SRGN, SRI, SRL, ST13, ST3GAL1, ST3GAL5, ST3GAL6, ST6GALNAC6, ST8SIA6, STAMBP, STARD5, STAT1, STAT3, STAT6, STC1, STIM1, STMN1, STX2, STX7, STX8, SUGT1, SULT1A3, SULT2A1, SUMO3, SVEP1, SWAP70, SYK, TAC1, TAFA5, TAGLN2, TALDO1, TAPBP, TAPBPL, TARS1, TAX1BP3, TBCB, TBCE, TBL2, TCEA1, TCEA2, TCL1A, TCN1, TCN2, TEC, TEK, TESC, TF, TFF1, TFF2, TFPI, TFPI2, TGFB3, TGFBI, TGFBR3, TGM2, TGM4, THBS1, THBS2, THBS3, THBS4, THG1L, THSD1, TIE1, TIGIT, TIMD4, TIMP2, TIMP3, TIMP4, TINAGL1, TIRAP, TK1, TLL1, TLR1, TLR3, TMED2, TMEFF1, TMEM106B, TMEM132A, TMEM132B, TMEM132C, TMEM132D, TMEM190, TMPO, TNC, TNFAIP3, TNFAIP6, TNFAIP8, TNFRSF10D, TNFRSF11B, TNFRSF17, TNFRSF19, TNFRSF1A, TNFRSF1B, TNFRSF21, TNFRSF6B, TNFRSF8, TNFSF12, TNFSF13B, TNFSF14, TNFSF15, TNFSF8, TNR, TNXB, TOLLIP, TP53I3, TPI1, TPP1, TPSAB1, TPSB2, TPST1, TPST2, TPT1, TRABD2A, TREM1, TREM2, TREML1, TREML2, TRIL, TRIM3, TRIP10, TSG101, TSTD1, TUFT1, TWSG1, TXNDC12, TXNDC15, TXNDC5, TXNL4B, TXNRD1, TYMP, TYRO3, UBASH3B, UBE2F, UBE2I, UBE2K, UBE2N, UBLCP1, UCMA, UFC1, UGDH, UGT1A1, UGT1A6, ULBP3, UNC45A, UNC5B, UNC5C, UNC5D, UPP1, UROD, UROS, USP15, USP8, UST, UXS1, VASN, VAT1, VAV1, VEGFA, VEGFC, VIM, VIT, VNN2, VOPP1, VPS26A, VPS4A, VSIR, VTA1, VTI1B, VTN, VWA1, VWA2, VWC2, WARS1, WFDC1, WFDC2, WFDC5, WFIKKN1, WFIKKN2, WIF1, WWP1, XCL2, XPNPEP1, XRCC4, XXYLT1, YWHAB, YWHAE, YWHAZ, ZFAND1, ZYX
